Paper: PMC7726053
Gene lists read by software from the paper's tables and supplementary files (Rummagene). Names were converted to human gene symbols, whatever the organism studied; row order is not kept.

Column: v1.xml-Table_1-Unnamed_1
Genes (25): GRB2 RBL2 EIF4B CASP9 FKBP1A RAC1 FOS ADAR PRKCZ RAF1 APC CDC42 MAPK14 MYD88 BAD RHOA ITGB1 HSPB1 RHEB PDK1 MAPK3 CSNK2A1 GSK3B EIF4G1 PTEN

Column: v1.xml-Table_1-Unnamed_5
Genes (21): TCL1A PDPK1 GRB2 NFKB1 PIK3R2 B2M CDKN1B IGF1 GRB10 AKT3 PDGFRA NFKBIA ELK1 IRS1 RAC1 TLR4 PIK3R1 TIRAP FASLG TOLLIP MYD88
